Paper: PMC12469587
Gene lists read by software from the paper's tables and supplementary files (Rummagene). Names were converted to human gene symbols, whatever the organism studied; row order is not kept.

Column: foods-14-03216.nxml-Table_1-Unnamed_0
Genes (5): ATP5PF, BAG6, C2, C4A, NDUFA2
